Source: Rummagene, which extracts columns of genes from supplementary tables. Genes are given as human symbols even where the study used another organism, and not in the table's order.

Genes (73): ADSL, ALG3, ATP5PO, ATXN7, CCNL1, CCT5, CEP350, CHKA, CLK1, CLTC, DMXL1, EEF1A1, EIF5, ERAL1, EVI2A, FTO, FUT6, FZD5, GLRX3, GLRX5, GNAI3, GPHN, GTF3C2, HDLBP, HSPBP1, HTR1A, IFRD2, JCHAIN, KMT2A, LURAP1L, MED24, MIF, MRPL3, MTX1, NCOA1, NF1, NMT2, NOL6, NPM1, OPHN1, PEX14, POLI, POLR2C, POLR3B, POLR3C, PPP1R14B, PRDX2, PSMC5, PSMD8, RET, RPP21, RRP7A, SCD5, SEC13, SETD4, SLC2A1, SLC35B1, SOX14, SOX18, SRF, TAF15, TARBP2, TECPR2, TLCD3A, TMEM147, TMX2, TREX2, TRIAP1, UBAC1, USP34, VDAC2, VKORC1, VTI1B
Column: 6605072x1.doc-1-Gene_Symbol
Caption: Click here for additional data file

Genes (67): ABCD3, AJAP1, ATG12, ATXN2, BARD1, C2CD5, CCNL1, CHD1, CHMP2A, CLTC, CUL5, DGKA, DHCR7, ELK1, ELL, F9, FAM50A, FOSL2, FTSJ3, GTF2F1, H4C1, HDLBP, HNRNPA3, JCHAIN, JMJD6, KLHDC2, KMT2A, LIMK1, LMAN2, LYPLA2, MED24, MRPL57, MYCBP2, NDUFB1, NECTIN3, NF1, NMT2, NPM1, PCSK5, PEX14, PIGZ, PKNOX1, PLCL1, PLXDC1, PMM2, POLI, PRKAG1, PSMC5, RAB22A, RAB8A, RECK, REEP2, RPN2, SH3GL3, SLC2A1, SLC35B1, SMYD2, SOX14, SREK1, SRP72, SRSF7, TRIAP1, TRPC1, USP33, VPS13A, YTHDC2, ZC3H13
Column: 6605072x1.doc-2-Gene_Symbol
Caption: Click here for additional data file

Genes (122): ABCB1, ABCB11, ABCB4, ABCB6, ABCB8, ABCB9, ABCC1, ABCC10, ABCC2, ABCC3, ABCC4, ABCC5, ABCC6, ABCC8, ABCC9, AIFM1, AOX1, APAF1, ASNS, ATM, ATR, BAD, BAG1, BAG3, BAG4, BAG5, BAK1, BAX, BCL2, BCL2A1, BCL2L1, BCL2L10, BCL2L11, BCL2L13, BCL2L14, BCL2L2, BFAR, BID, BIK, BIRC2, BIRC5, BIRC7, CARD8, CASP1, CASP10, CASP2, CASP3, CASP4, CASP5, CASP6, CASP7, CASP8, CASP8AP2, CASP9, CCND1, CDKN2A, CDKN2B, CRADD, CYCS, CYP1A1, CYP2D6, CYP3A4, CYP3A43, CYP3A5, CYP3A7, DAPK1, DAXX, DCK, DFFA, DFFB, DHFR, DIABLO, ETV6, FADD, FAS, FOLH1, FPGS, GLUL, GSTM1, GSTP1, GSTT1, HOXA9, HRK, IL10, MCL1, MGMT, MTHFD1, MTHFD2, MVP, MYC, NAIP, NOD1, NQO1, NR3C1, PECAM1, RB1, RIPK1, TANK, TAP1, TAP2, TNF, TNFRSF10B, TNFRSF10C, TNFRSF10D, TNFRSF1A, TNFRSF1B, TNFSF10, TOP2A, TOP2B, TP53, TPMT, TRADD, TRAF1, TRAF2, TRAF3, TRAF4, TRAF6, TYMS, UGT1A10, XIAP, XRCC1, ZBTB7A
Column: 6605072x1.doc-4-Unnamed_0
Caption: Click here for additional data file

Genes (51): ATP5F1B, ATP5F1C, ATP5F1D, ATP5MC1, ATP5MC3, ATP5ME, ATP5MF, ATP5PB, ATP5PD, ATP5PO, BCS1L, COX10, COX5A, COX5B, COX6A1, COX6A2, COX7C, CYC1, CYCS, NDUFA10, NDUFA2, NDUFA3, NDUFA8, NDUFA9, NDUFAB1, NDUFB1, NDUFB2, NDUFB3, NDUFB4, NDUFB5, NDUFB6, NDUFB7, NDUFC1, NDUFS1, NDUFS2, NDUFS3, NDUFS4, NDUFS5, NDUFS6, NDUFS7, NDUFS8, SDHB, SDHC, SURF1, SURF2, TBCB, TONSL, UQCRC1, UQCRC2, UQCRFS1, UQCRH
Column: 6605072x5.xls-C2_GeneSets-LEADING_EDGE_SUBSETS_OF_THE_TOP_GENESETS_ASSOCIATED_WITH_MPRED_RESISTANCE_AND_THEIR_CORRELATION_WITH_MPRED_IC50_SCORES
Caption: Click here for additional data file

Genes (12): DHCR7, FDFT1, FDPS, HMGCR, IDI1, LSS, MVD, NQO2, PMVK, SC5D, SQLE, VKORC1
Column: 6605072x5.xls-C2_GeneSets-Unnamed_2
Caption: Click here for additional data file

Genes (116): AATF, ACAT2, ADRM1, AHSA1, AK2, ATP5MC3, BCAP31, BCS1L, BMP1, BUD23, BYSL, C1QBP, CALU, CCNC, CCT2, CCT4, CCT5, CCT6A, CDC25A, CDK4, COPB2, CSE1L, CTPS1, CYC1, CYCS, DAP3, DDX21, DDX3X, DHCR24, EBNA1BP2, EBP, EEF1E1, EIF2B2, EIF2B4, EIF3B, EIF4G1, EMG1, ETF1, ETFA, FASN, FKBP4, GCDH, GOT2, GSPT1, HCCS, HSD17B10, HSP90AA1, HSP90AB1, HSPA4, HSPA8, HSPA9, HSPE1, IDH3B, IDI1, JTB, KAT2A, KPNA3, LDHB, LTN1, MANF, MRPL12, MRPL58, MRPS12, MYCBP, NARS1, NDUFA9, NDUFS3, NME1, NMT1, NOP16, NOP56, NPM3, NXF1, P2RX5, PA2G4, PAPOLA, PGAM1, PHB1, PITPNB, POLR2F, PPP2R2A, PRMT1, PSMB5, PSMC2, PSMD14, PSMD8, PTBP1, PTDSS1, RAB14, RARS1, RBBP6, RNASEH1, RO60, RRP1B, RRP9, SCD, SDHB, SF3A3, SLC1A5, SNRPA1, SNRPC, SQLE, SRM, SSBP1, TCP1, TIMM17A, TIMM44, TOMM40, TRIP13, TUBG1, UBE2L3, UBE2M, USP10, WDR18, WNT10B, ZPR1
Column: 6605072x5.xls-C2_GeneSets-Unnamed_4
Caption: Click here for additional data file

Genes (136): ACAT2, ACLY, ADRM1, AHSA1, AK2, ALDOA, ALG3, ALG8, ATP2A2, ATP5MC3, BCAP31, BMS1, BOP1, BYSL, C1QBP, CAD, CAPRIN1, CCND1, CCT2, CCT5, CCT6A, CDC20, CDC25A, COG2, CSE1L, CTPS1, CYC1, CYCS, DDX1, DDX18, DDX21, DHCR24, DHCR7, DKC1, DNAJB1, DYRK1A, EBNA1BP2, EBP, EEF1E1, EIF2B4, EIF2B5, EIF4A3, EIF4G1, EIF5, EMG1, EWSR1, FASN, FBL, FDFT1, FKBP4, G3BP1, GCDH, GCSH, GMPS, GSPT1, HNRNPL, HSP90AA1, HSP90AB1, HSPA4, HSPA8, HSPE1, IDI1, IFRD2, IMPDH1, KARS1, KAT8, KPNA2, LDHA, LDHB, MANF, MAPRE2, METTL1, MPHOSPH10, MRPL12, MRPL23, MRPL28, MRPL3, MRPS12, MSMO1, MTHFD1, NDUFS6, NME1, NMT1, NOLC1, NOP16, NOP56, NUCLEOLIN, NUDC, PA2G4, PAICS, PES1, PGAM1, PHB1, POLR2C, PPP1R10, PPP2R2A, PRDX4, PRMT1, PRPF4, PRPS1, PSMB3, PSMB6, PSMD12, PSMD8, PTDSS1, PWP2, RNASEH1, RNF126, RRP1B, RRP9, RUVBL2, SACS, SAR1A, SCD, SF1, SF3B4, SFPQ, SGTA, SLC4A7, SLC5A6, SNRPA1, SQLE, SRM, SRPK1, SSBP1, TBL3, TCP1, TIMM17A, TOMM40, TRIP13, TUBG1, UBE2M, UBE2N, UMPS, VDAC1, ZMPSTE24
Column: 6605072x5.xls-C2_GeneSets-Unnamed_6
Caption: Click here for additional data file

Genes (42): AIMP2, ALG3, BOP1, BRD2, BYSL, CAD, CCDC85B, CCND1, CLTA, CTPS1, DDT, DHCR24, EIF2B2, EIF4G1, EIF4H, EMG1, FASN, FDFT1, FKBP4, GTF3C2, MCM2, MRPS12, MTHFD1, NARS1, NMT1, NOLC1, NSDHL, NUP188, PABPC4, PDCD11, PMPCA, PWP2, RABEPK, RRP1B, SCAP, SF3A3, SF3B2, SNRPA1, SON, SRM, SSBP1, TCOF1
Column: 6605072x5.xls-C2_GeneSets-Unnamed_8
Caption: Click here for additional data file

Genes (13): DHCR7, FDFT1, FDPS, HMGCR, HMGCS1, IDI1, LSS, MSMO1, MVD, NSDHL, PMVK, SC5D, SQLE
Column: 6605072x5.xls-C2_GeneSets-Unnamed_10
Caption: Click here for additional data file

Genes (51): AFG3L2, ATP5F1B, ATP5F1C, ATP5F1D, ATP5MC1, ATP5MC3, ATP5ME, ATP5MF, ATP5PB, ATP5PD, ATP5PO, CD14, COX17, COX5A, COX5B, COX6A1, COX6A2, COX6B1, COX7C, CYCS, NAA15, NDUFA10, NDUFA2, NDUFA3, NDUFA8, NDUFA9, NDUFAB1, NDUFB1, NDUFB2, NDUFB3, NDUFB4, NDUFB5, NDUFB6, NDUFB7, NDUFC1, NDUFS1, NDUFS2, NDUFS3, NDUFS4, NDUFS5, NDUFS6, NDUFS7, NDUFS8, NDUFV1, SDHB, SDHC, SURF1, UQCRC1, UQCRC2, UQCRFS1, UQCRH
Column: 6605072x5.xls-C2_GeneSets-Unnamed_12
Caption: Click here for additional data file

Genes (26): ALDOA, ALDOC, DLAT, DLD, ENO1, ENO3, FBP1, GAPDH, GAPDHS, GOT1, GOT2, GPI, HK2, HK3, LDHA, LDHB, MDH1, MDH2, PC, PDHA1, PDHB, PDHX, PGAM1, PGAM2, PKM, TPI1
Column: 6605072x5.xls-C2_GeneSets-Unnamed_14
Caption: Click here for additional data file

Genes (28): ABCE1, AHCY, AIMP2, AKAP1, BOP1, CTPS1, DDX10, DDX21, DHODH, EBNA1BP2, FKBP4, HSPE1, IARS1, LDHA, LRP8, MRPL3, MTHFD1, NME1, NOLC1, PAICS, POLR2H, PRDX4, PUM3, PYCR1, RABEPK, RANBP1, TMEM97, UCHL3
Column: 6605072x5.xls-C2_GeneSets-Unnamed_16
Caption: Click here for additional data file

Genes (39): AIFM1, AK2, BCAP31, COX6A1, CRAT, CYC1, DBI, ECHS1, ESRRA, FDX1, G6PD, GNPAT, GPI, MKNK2, MRPL12, MRPL18, MRPL20, MTX2, NDUFA8, NDUFAB1, PC, PDIA6, PEX14, PHB1, PHB2, PLA2G12A, POR, PRPS1, PSMA1, PTGES2, RPP14, SLC5A6, TIMM17A, TIMM23, TIMM8A, TIMM9, TMEM97, TOMM40, UQCR11
Column: 6605072x5.xls-C2_GeneSets-Unnamed_18
Caption: Click here for additional data file

Genes (21): C1QBP, CCNB1, CCT3, CDK4, EIF3B, EIF5, ENO1, EPRS1, HSP90AA1, HSP90AB1, HSPA8, HSPA9, HSPD1, HSPE1, LDHA, LDHB, NME1, NPM1, PHB1, PIAS1, POLR2F
Column: 6605072x5.xls-C2_GeneSets-Unnamed_20
Caption: Click here for additional data file

Genes (93): ACAT2, ADRM1, AHSA1, ALDOA, ALG8, AURKA, BRD2, BST2, BYSL, CAD, CCNA2, CCNB1, CCT2, CCT4, CCT5, CCT6A, CDC20, COPB2, CSE1L, CYC1, CYCS, DDX1, DDX21, DHCR24, DNAJA1, DNAJB6, DYRK1A, EBP, EIF2B4, EIF4G1, EIF5, ETF1, FASN, FDPS, FKBP4, GART, GCDH, GGA2, GLO1, GSPT1, HSP90AA1, HSP90AB1, HSPA4, HSPA8, HSPE1, IDI1, ILF3, KPNA2, LDHA, LDHB, MANF, MRPL12, MRPL28, MRPL3, MRPS12, MTHFD1, NME2, NMT1, NOP16, NOP56, NUCLEOLIN, NUTF2, NXF1, OGFR, PAPOLA, PGAM1, POLRMT, PRMT1, PSMA5, PSMA7, PSMB7, PSMC3IP, PSMD14, PSMD2, PSMF1, PTBP1, RNF126, RRP1B, SCD, SF3B4, SNRPA1, SQLE, SRM, TCP1, TIMM17A, TNFRSF1A, TOMM40, TRIP13, UBE2N, UMPS, UNG, VDAC1, XPO6
Column: 6605072x5.xls-C2_GeneSets-Unnamed_22
Caption: Click here for additional data file

Genes (13): PSMA1, PSMA3, PSMA5, PSMA7, PSMB1, PSMB2, PSMB3, PSMB5, PSMB6, PSMB7, PSMD14, RPN1, RPN2
Column: 6605072x5.xls-C2_GeneSets-Unnamed_24
Caption: Click here for additional data file

Genes (11): ALDOA, ALDOC, FBP1, GOT1, GOT2, MDH1, MDH2, PKM, RPE, TKT, TPI1
Column: 6605072x5.xls-C2_GeneSets-Unnamed_26
Caption: Click here for additional data file

Genes (214): ABCB7, ABCB8, ABCF2, ACAA1, ACAT1, ACO2, AFG3L2, AIFM1, AK2, AMT, APAF1, ATP5F1B, ATP5F1C, ATP5F1D, ATP5IF1, ATP5MC1, ATP5MC3, ATP5ME, ATP5MF, ATP5PB, ATP5PD, ATP5PO, BCAT2, BCKDHA, BCKDK, BCS1L, BDH1, BID, BIK, C1QBP, CA5A, CA5B, CAD, CASP2, CASP8, CLPX, COQ7, COX10, COX4I1, COX5A, COX5B, COX6A1, COX6A2, COX7A2, COX7C, CRAT, CROT, CS, CYC1, CYCS, DAP3, DBT, DGUOK, DHODH, DIABLO, DLAT, DLD, DNM1L, ECHS1, ENDOG, ETFA, FDX1, FECH, FPGS, G6PD, GCDH, GLUD1, GLUD2, GNAS, GOT2, GPX4, HAX1, HCCS, HSPA9, HSPD1, HSPE1, IDH3B, LARS2, LCAT, LONP1, LYPLA2, MCAT, MDH2, MIPEP, MRPL11, MRPL12, MRPL13, MRPL15, MRPL16, MRPL17, MRPL18, MRPL2, MRPL20, MRPL22, MRPL24, MRPL28, MRPL3, MRPL35, MRPL39, MRPL4, MRPL41, MRPL42, MRPL46, MRPL48, MRPL49, MRPL9, MRPS10, MRPS11, MRPS12, MRPS14, MRPS15, MRPS16, MRPS17, MRPS18A, MRPS2, MRPS22, MRPS27, MRPS28, MRPS30, MRPS33, MRPS35, MRPS7, MTCH2, MTHFD1, MTHFD2, MTIF2, MTX1, MTX2, MYCBP, NDUFA10, NDUFA2, NDUFA3, NDUFA8, NDUFAB1, NDUFB1, NDUFB2, NDUFB3, NDUFB4, NDUFB5, NDUFB6, NDUFB7, NDUFC1, NDUFS1, NDUFS2, NDUFS3, NDUFS4, NDUFS5, NDUFS6, NDUFS8, NFS1, NME2, NME4, NR3C1, OSGIN1, PC, PCCA, PCCB, PDHA1, PDHB, PDHX, PDK3, PMPCB, POLG2, POLR1B, POLRMT, POR, PYCR1, RAN, SDHB, SDHC, SHB, SLC25A1, SLC25A10, SLC25A16, SLC25A17, SLC25A20, SLC25A22, SLC25A3, SOD2, SSBP1, SUCLG1, SUPV3L1, SURF1, TBCB, TFAM, TFB1M, TFB2M, TIMM10, TIMM10B, TIMM13, TIMM17A, TIMM17B, TIMM23, TIMM44, TIMM8A, TIMM8B, TIMM9, TK2, TOMM22, TOMM34, TOMM40, TONSL, TP53AIP1, TPO, TUFM, TWNK, TXN2, UQCR11, UQCRC1, UQCRC2, UQCRFS1, UQCRH, VDAC2, WARS2
Column: 6605072x5.xls-C2_GeneSets-Unnamed_28
Caption: Click here for additional data file

Genes (33): ATP5PO, ATP6V0B, ATP6V0C, ATP6V1B1, ATP6V1F, ATP7A, ATP7B, COX10, COX4I1, COX5A, COX5B, COX6A1, COX6A2, COX6B1, COX7A2, COX7C, COX8A, NDUFA10, NDUFA8, NDUFB2, NDUFB4, NDUFB5, NDUFB6, NDUFB7, NDUFS1, NDUFS2, NDUFV1, NDUFV2, PPA2, SDHB, UQCRC1, UQCRFS1, UQCRH
Column: 6605072x5.xls-C2_GeneSets-Unnamed_30
Caption: Click here for additional data file

Genes (205): ABCB7, ABCB8, ABCF2, ACAT1, ACO2, AFG3L2, AIFM1, AK2, AKAP1, AKAP10, AMT, APAF1, ATP5F1B, ATP5F1C, ATP5F1D, ATP5IF1, ATP5MC1, ATP5MC3, ATP5ME, ATP5MF, ATP5PB, ATP5PD, ATP5PO, ATP7B, BCAT2, BCKDHA, BCKDK, BCL2L11, BCS1L, BDH1, BID, CA5A, CA5B, CASP8, CLPP, CLPX, COQ7, COX10, COX4I1, COX5A, COX5B, COX6A1, COX6A2, COX7A2, COX7C, CRAT, CS, CYC1, CYCS, DAP3, DBT, DGUOK, DHODH, DIABLO, DLAT, DLD, DNM1L, ECHS1, ENDOG, ETFA, FDX1, FECH, FPGS, GCAT, GCDH, GLS, GLUD1, GLUD2, GOT1, GOT2, GPX4, GRID2, GSR, HAX1, HCCS, HSPA9, HSPD1, HSPE1, IDH3B, LARS2, LONP1, LYPLA2, MDH2, MIPEP, MRPL11, MRPL12, MRPL13, MRPL15, MRPL16, MRPL17, MRPL18, MRPL2, MRPL20, MRPL22, MRPL24, MRPL35, MRPL39, MRPL4, MRPL42, MRPL46, MRPL48, MRPL49, MRPL9, MRPS10, MRPS11, MRPS12, MRPS14, MRPS15, MRPS16, MRPS17, MRPS18A, MRPS2, MRPS22, MRPS27, MRPS28, MRPS30, MRPS33, MRPS35, MRPS7, MTCH2, MTHFD1, MTHFD2, MTIF2, MTOR, NDUFA10, NDUFA2, NDUFA3, NDUFA8, NDUFA9, NDUFAB1, NDUFB1, NDUFB2, NDUFB3, NDUFB4, NDUFB5, NDUFB6, NDUFB7, NDUFC1, NDUFS1, NDUFS2, NDUFS3, NDUFS4, NDUFS5, NDUFS6, NDUFS7, NDUFS8, NFS1, NME4, NR3C1, OPA1, OSGIN1, PC, PCCA, PCCB, PDHA1, PDHB, PDHX, PDK3, PMPCB, POLG2, POLRMT, PPID, PYCR1, SDHB, SDHC, SLC25A1, SLC25A10, SLC25A16, SLC25A17, SLC25A20, SLC25A3, SOD2, SSBP1, SUCLA2, SUCLG1, SUPV3L1, SURF1, TBCB, TFAM, TFB1M, TIMM10, TIMM13, TIMM17A, TIMM17B, TIMM23, TIMM44, TIMM8A, TIMM8B, TIMM9, TK2, TOMM22, TOMM34, TOMM40, TONSL, TRAP1, TUFM, TXN2, UQCR11, UQCRC1, UQCRC2, UQCRFS1, UQCRH, UROS, VDAC2, WARS2
Column: 6605072x5.xls-C2_GeneSets-Unnamed_32
Caption: Click here for additional data file

Genes (19): CDK7, GTF2E1, GTF2E2, GTF2H1, MNAT1, POLR1B, POLR2C, POLR2F, POLR2H, POLR2I, POLR2J, POLR3B, POLR3D, POLR3E, POLR3K, TAF12, TAF6, TAF7, TBP
Column: 6605072x5.xls-C2_GeneSets-Unnamed_34
Caption: Click here for additional data file

Genes (25): ACLY, ANKRD40, ATP5MC1, DUSP3, EPN3, EZH1, G6PC3, GRN, KAT7, LRRC37A, LRRC59, MLX, MPP3, NKIRAS2, NME1, NME2, NMT1, PHB1, PSME3, RSAD1, SLC35B1, SPAG9, SPOP, TMEM94, UTP18
Column: 6605072x5.xls-C2_GeneSets-Unnamed_36
Caption: Click here for additional data file

Genes (19): EIF2B1, EIF2B2, EIF2B4, EIF2B5, EIF2S1, EIF2S2, EIF2S3, EIF3B, EIF3C, EIF3G, EIF3I, EIF3J, EIF4A1, EIF4E, EIF4G1, EIF4H, EIF5, EIF6, ETF1
Column: 6605072x5.xls-C2_GeneSets-Unnamed_38
Caption: Click here for additional data file

Genes (24): ABCE1, ACO2, ATG5, BAP1, BRMS1, COQ7, FAU, GTF3C2, LCMT1, MRPL49, NEK1, NUP155, NUP42, PSMB2, PSME3, PWP1, QTRT2, RANBP2, RCE1, RNF141, RNF7, RNPS1, SENP2, UXT
Column: 6605072x5.xls-C3_GeneSets-LEADING_EDGE_SUBSETS_OF_THE_TOP_GENESETS_ASSOCIATED_WITH_MPRED_RESISTANCE_AND_THEIR_CORRELATION_WITH_MPRED_IC50_SCORES
Caption: Click here for additional data file

Genes (52): ADK, AK2, ALDH3B1, AMPD2, ATAD3A, ATP5PB, ATP6V0B, B4GALT2, CA14, CCDC6, CDC14A, COMMD3, CTBP2, DNTTIP2, EBNA1BP2, EMC1, EPB41, ESRRA, FGF6, FKBP11, FOXD3, GTF2H1, HNRNPA1, HPCAL4, KMT2A, LDHA, LRP8, MACROD1, NUDC, PA2G4, PABPC4, PAX6, PFDN2, POGK, POLR2L, POU3F1, PPRC1, PTPRF, RRP8, SC5D, SIRT1, SLC1A7, SLC43A1, TAGLN2, TDRD1, TFB2M, TIMM10, UBR4, USP2, YBX1, YBX3, ZNF593
Column: 6605072x5.xls-C3_GeneSets-Unnamed_2
Caption: Click here for additional data file

Genes (104): ACY1, AMPD2, ATAD3A, ATG5, BCL7C, BMP4, BOK, CA14, CAD, CDC14A, CEBPA, CHD4, CSK, CTIF, DCAF11, DCTPP1, DIABLO, EFNB1, EIF4E, ELAVL3, ENO3, EPB41, ESRRA, ETV4, EWSR1, FGF6, FKBP11, FOXD3, FOXO3, G6PC3, GCSH, GPRC5C, GPS1, H3-3A, HIRA, HMGA1, HNRNPA1, HOXA3, HOXB7, HSPA9, IFRD2, ILF3, IQGAP2, KCMF1, KCTD15, KLHL28, KMT2A, LAP3, LRP8, MANF, MAP7, MAT2A, MNT, MPP3, MRPL40, MTHFD1, MXD4, NDUFS1, NOP56, NPM1, NR6A1, NUCLEOLIN, NUDC, OPRD1, PA2G4, PAICS, PCDHA10, PITX3, POGK, POU3F2, PPAT, PPRC1, PRDX4, PRMT1, PRPS1, PSME3, PTGES2, PUS1, QTRT1, QTRT2, RAMP2, RANBP1, RCL1, SIGMAR1, SLC1A7, SLC43A1, SMC3, SNX5, SRP72, SUCLG2, SUGP2, TCERG1, TCOF1, TESK2, TFAP4, TIMM10, TIMM8A, TIMM9, TRIM46, UBA1, UBE2B, UBR4, USP34, ZBTB10
Column: 6605072x5.xls-C3_GeneSets-Unnamed_4
Caption: Click here for additional data file

Genes (23): ATP5MC1, BCL11B, BCS1L, CCT7, COX7A2, COX8A, EIF2S1, ERCC1, GPN1, GPS2, ID1, JMJD1C, MRPS10, ODF2, PAN2, PCSK1N, RNF216, SHANK1, SKIL, SMARCD1, STX10, TFB2M, YBX1
Column: 6605072x5.xls-C3_GeneSets-Unnamed_6
Caption: Click here for additional data file

Genes (85): AAK1, ACTR2, AP2S1, ATP5F1A, BTAF1, CALU, CCP110, CDC45, CDK13, CGGBP1, CKS1B, COX8A, CREBZF, CRK, CSGALNACT2, DDOST, DDX5, DHX30, DIABLO, DPP8, EIF4G1, EXOC5, FBXO3, FMR1, GABARAPL2, GART, GFUS, GOLGA1, GTF3C2, HAT1, IMMT, INO80B, IPO4, ITFG1, ITGB1BP1, KAT7, KLHDC3, LYPLA2, MED8, MRPL13, MRPL3, MTX2, NDUFS1, NF1, NKIRAS2, NUP214, P3H1, PCYT1A, PPIE, PRKACB, PSMC1, PSMC2, PSMD12, PTRH2, RAB11B, RBM22, RFC4, RPL19, RPL37, RPS18, SDHD, SEC13, SENP7, SMS, SNRPB, SON, SRP19, STOML2, TCF7, TENT2, TIGD6, TIMM8B, TMEM208, TOMM40, TRIM44, TRIM46, TRMT1, TRO, TUFM, UBAC1, UBE2L3, UBE2N, UQCRH, ZBTB11, ZNF408
Column: 6605072x5.xls-C3_GeneSets-Unnamed_8
Caption: Click here for additional data file

Genes (96): ABL1, ADCYAP1, AGPS, AK2, ALDOA, ARF5, ATOH1, ATP5F1A, ATP6V1A, B4GALNT1, B4GALT3, BCL6, BMPR2, BZW2, CD37, CDC14A, CDH16, CIC, CKM, COMMD3, DAXX, DUSP3, EEF1A2, ERN1, ESRRB, F13A1, FKBP4, GABARAPL2, GAD2, GCM1, GFAP, GFPT2, GNAS, GPC4, GREB1, HOXA5, ITGB8, JMJD1C, JPH2, KCNIP4, KCNJ15, KCNJ2, KCNN2, KDM2A, LETM1, LOX, LPAR4, LRFN4, MAP2K5, MAP2K7, MASP1, MYO19, NDUFS1, NFKBIA, NPAS2, NR2F2, NUDT4, OAZ3, OTUD7B, OVOL1, PGF, PHF1, PICALM, PLAC1, PLEC, PMFBP1, PMP22, PPARA, PRDM13, PSMF1, RAB27B, RANBP9, RB1CC1, RBMXL2, SATB1, SLC25A1, SLC25A3, SLC35B1, SLC38A2, SLC4A7, SOCS2, SOX15, SPATA7, SPTAN1, TCF7L2, TEF, TOMM40, TRPS1, TTBK2, VGF, WNT4, WNT5A, WWP1, YTHDF3, ZFP36L1, ZNF711
Column: 6605072x5.xls-C3_GeneSets-Unnamed_10
Caption: Click here for additional data file

Genes (21): BMS1, CSNK2B, DPM1, E2F4, EBNA1BP2, EIF2S1, EIF2S3, GCC2, GGA1, GYS1, MOCS3, MRPS18A, MTA2, RARS1, RPL38, RUVBL2, SNIP1, TAF10, TFB2M, TWNK, UBA52
Column: 6605072x5.xls-C3_GeneSets-Unnamed_12
Caption: Click here for additional data file

Genes (71): ADK, AK2, ALDH3B1, AMPD2, ARL2, ATAD3A, ATF1, ATP5PB, ATP6V0B, AVPI1, B4GALT2, BRDT, CA14, CCDC6, CDC14A, COMMD3, CTBP2, DNTTIP2, DPAGT1, EBNA1BP2, EMC1, EPB41, ESRRA, FGF6, FKBP11, FOXD3, GTF2H1, HNRNPA1, HPCAL4, KAT5, KMT2A, LDHA, LRFN4, LRP8, MACROD1, MICU1, MTCH2, NUDC, PA2G4, PABPC4, PAX6, PFDN2, PITX3, POGK, POLR2L, POLR3C, POU3F1, PPRC1, PTPRF, RAD9A, RARG, RASGRP2, RGL1, RRP8, SC5D, SCAMP3, SEC23IP, SIRT1, SLC1A7, SLC38A2, SLC43A1, SORL1, TAGLN2, TDRD1, TFB2M, TIMM10, UBR4, USP2, YBX1, YBX3, ZNF593
Column: 6605072x5.xls-C3_GeneSets-Unnamed_14
Caption: Click here for additional data file

Genes (9): AP1S1, CACNA1G, CBX8, CLPTM1, FAM162A, FBXO11, KCNE4, STXBP1, YARS1
Column: 6605072x5.xls-C3_GeneSets-Unnamed_16
Caption: Click here for additional data file

Genes (104): AATF, ACY1, ADAMTS3, AKAP1, AMPD2, ANAPC13, ATP6V1A, BATF3, BCOR, BOK, BRDT, CAD, CDK5R1, CHD4, CLN3, COMMD3, CSK, DDX3X, DHX35, DUSP7, DVL2, DZIP1, EIF4E, ELAVL3, EPB41, EPB41L4B, FGF6, FKBP11, FOXD3, FOXO3, GET3, GLYR1, GNAS, GNB2, GPX1, GTF2H1, HHEX, HIRA, HMGA1, HNRNPA1, HOXA11, HOXA7, HOXB7, HOXD10, ILF3, IQGAP2, IRS4, KBTBD2, KCNE4, KLHL28, KMT2A, LONRF3, MANF, MAT2A, MAX, MRPL40, MTCH2, MTHFD1, MXD4, NDUFS1, NPM1, NUDC, OPRD1, PA2G4, PCDHA10, PFDN2, PICALM, PLCG2, POGK, PPM1A, PPRC1, PRDM4, PRKCG, PRKCH, PRPS1, PSME3, PTGES2, QTRT1, QTRT2, RAI14, RCL1, RPS2, SIGMAR1, SIRT1, SLC1A7, SLC31A2, SLC38A2, SMC3, SNTB2, SNX5, SRP72, SUCLG2, TCERG1, TCOF1, TESK2, TFAP4, THUMPD2, TIMM10, TIMM8A, UBE2B, UBR4, VGF, XPO1, ZBTB10
Column: 6605072x5.xls-C3_GeneSets-Unnamed_18
Caption: Click here for additional data file

Genes (28): AKAP8, ARF1, CAPRIN1, CBLN1, CKB, CRKL, DDX17, DDX5, EP300, GPC6, ILF3, KPNA6, MED14, MEX3D, MTMR3, NR2C2, NR4A1, PAK4, PCF11, PTBP1, PUM1, SFPQ, SLC39A7, SMPD3, SOX14, SRSF3, SUMO1, YWHAE
Column: 6605072x5.xls-C3_GeneSets-Unnamed_20
Caption: Click here for additional data file

Genes (85): AATF, AKAP1, ANAPC13, ANKRD17, APEX1, ARMCX3, ATP6V1A, ATP7A, AVPI1, BRD2, CDK5R1, CLTC, CSK, DLX2, EGLN2, EIF4G1, ELAVL3, FOXD3, GET3, GIGYF2, GLA, GLYR1, GNAS, GNB2, GTF2H1, HEXA, HIF1A, HIRA, HNRNPA1, HOXA1, HOXA7, HOXA9, HOXD10, ICAM5, IFRD2, IGF2R, INSM1, IRS4, KAT5, KBTBD2, KCNE4, LONP1, LRRC59, MANF, MICU1, MRPL40, MTCH2, NDUFA7, NFATC3, NSD3, NUCLEOLIN, PA2G4, PES1, POLR3C, PRDM4, PRKCG, PSME3, PTPRF, PURA, RAB30, RABGAP1, RAD9A, REV1, RGL1, RNF44, RPS2, RRAGC, SAE1, SEC23IP, SIRT1, SLC35A5, SLC36A1, SLC43A1, SMNDC1, SNTB2, SNX16, SOCS2, SPG21, THUMPD2, TIMM8A, TRAPPC8, UBE2B, UBR4, VGF, ZBTB10
Column: 6605072x5.xls-C3_GeneSets-Unnamed_22
Caption: Click here for additional data file

Genes (19): ATP2A2, C19orf53, CCDC6, CDC37, CLTC, GLYR1, GTF2A1, HNRNPH1, IRAK1, KAT5, PAX2, POLH, RGL2, RHOBTB2, SLC36A1, TP53, TPT1, UMPS, VPS39
Column: 6605072x5.xls-C3_GeneSets-Unnamed_24
Caption: Click here for additional data file

Genes (77): ACTR8, ADK, ASH1L, ATF1, ATP5PB, ATP5PD, ATP6V0C, BABAM1, BCL11B, C2CD5, CCND1, CD4, CERT1, CLK1, CSAD, CSTF2T, DAP3, DDX6, DEAF1, DOLK, DZIP1, E2F6, EIF5, EP300, FBXO11, GIGYF2, GNPAT, H1-0, HMGXB4, HNRNPA1, HOXA2, IRAK1, JADE2, KDM2A, KDM6A, LUC7L3, MAEA, NDST2, NDUFB1, NKIRAS2, ODF2, PAX2, PCF11, PHC3, PHF8, PPP1CC, PPP1R12B, PPRC1, PRKCSH, PRMT1, PRPS1, PSMB5, PSMD8, PTBP2, RAD23A, RBM5, RFX3, RIF1, RIOK3, RPAP1, RPRD2, RPS27, SF1, SFPQ, SMC4, SMYD5, SUV39H2, TIA1, TNKS2, UQCRH, USP48, VAMP2, VDAC2, WDR33, ZFY, ZNF207, ZZEF1
Column: 6605072x5.xls-C3_GeneSets-Unnamed_26
Caption: Click here for additional data file

Paper: PMC2714233 (part 1 of 2)
